Paper: PMC13544093
Source: Rummagene, which extracts columns of genes from supplementary tables. Genes are given as human symbols even where the study used another organism, and not in the table's order.

Column: mmc2.docx-0-Ensembl_ID
Genes (8): CBX3, CBX5, CCNB1IP1, DESI2, L3MBTL1, ORC1, SMARCD2, SRCAP
